Paper: PMC6132353
Gene lists read by software from the paper's tables and supplementary files (Rummagene). Names were converted to human gene symbols, whatever the organism studied; row order is not kept.

Column: oncotarget-09-32761.nxml--Up-regulated
Caption: Cells were seeded at a density of **2**  Primers used for gene expression analysesCYP1A1CYP1B1BAXBCL-2GAPDH
Genes (19): ADORA1 APCDD1 CA2 CEMIP CYP1A1 CYP1B1 DMRTA1 ELMOD1 EREG GPNMB GPRC5B IL16 PROKR2 PTGS2 SCUBE3 SLC16A6 SLC27A6 TIPARP VXN

Column: oncotarget-09-32761.nxml--Unnamed_2
Caption: Cells were seeded at a density of **2**  Primers used for gene expression analysesCYP1A1CYP1B1BAXBCL-2GAPDH
Genes (18): ADAMTS5 AHR CCL2 GLI1 IL34 JADE1 KCNE4 LRRN3 MECOM MMD PLEKHA5 PRSS35 RERG SLC20A2 SLC40A1 TANC2 TRPS1 ZNF503

Column: oncotarget-09-32761-s002.docx-0-Gene_Name
Caption: (DEGs) are presented in Table 1, and the complete list can be found in **Supplementary Table 1**
Genes (158): ABCC5 ABHD17C ABTB2 ACKR3 ADAMTS14 ADAMTS5 ADORA1 ADRA2A AHR AHRR ANGPTL4 ANKRD16 APCDD1 ARID3B ATF3 ATP2A3 BACH2 BDKRB2 BDNF BHLHE40 BMAL1 BMF BMP4 BRI3BP C19orf38 CA2 CAMK2G CARD10 CCDC102A CCL2 CCN1 CDKN2A CDO1 CEMIP CHST15 CHST4 CLDND1 COL5A3 CYP1A1 CYP1B1 CYP27C1 CYP2S1 DAAM2 DAPK1 DMRTA1 E2F7 EDEM3 EGR1 ELMOD1 EREG ETS1 FHL1 GALNT10 GCLC GCNT1 GFPT2 GLI1 GLUL GPNMB GPRC5A GPRC5B GREM1 GSAP GSN HEY2 HIP1 HMGCS1 HOXC5 HOXC8 HUNK IER3 IGFBP5 IL16 IL34 ISOC1 JADE1 JAG1 KCNE4 KCNF1 KCNK2 KCNK5 KLF4 KLF9 KLRG2 LIPG LPAR1 LPXN LRRC1 LRRN3 LYSMD2 MACIR MECOM MEIS2 MICAL2 MMD MTSS1 MYH11 NFATC2 NFATC4 NHSL3 NOTCH1 ODC1 OTULINL PAG1 PHLDA1 PLAU PLEKHA1 PLEKHA5 PLK3 PRELP PROKR2 PRSS35 PTGS2 PTHLH RASL11B RASSF4 RERG RHOU RIN1 RSAD2 RTN4RL2 RUBCNL RUNX1 SCUBE3 SERPINB2 SHC3 SLC10A4 SLC16A9 SLC1A3 SLC20A1 SLC20A2 SLC27A6 SLC40A1 SLC46A2 SMAD3 SMURF1 SMYD2 SPRY4 SRC SYNE3 TANC2 TBX2 THEMIS2 TIAM2 TIPARP TMEM26 TMEM51 TRAF1 TRAF3IP2 TRAM2 TRPS1 TUBB3 TULP4 UGCG VXN XYLT1 ZHX3 ZNF503
